Paper: PMC10815694
Source: Rummagene, which extracts columns of genes from supplementary tables. Genes are given as human symbols even where the study used another organism, and not in the table's order.

Column: ijms-25-01014.nxml-Table_1-Gene
Genes (13): CDK5RAP2 COL1A1 COL2A1 DMD HTT LMNA MAPT PMP22 PRNP RB1 RUNX2 SGCA SOD1
